Source: Rummagene, which extracts columns of genes from supplementary tables. Genes are given as human symbols even where the study used another organism, and not in the table's order.

Genes (18): RGMB, FAM174A, SLCO6A1, ERAP1, PCSK1, LNPEP, RIOK2, GIN1, ST8SIA4, LIX1, PPIP5K2, CAST, PAM, NUDT12, MACIR, ERAP2, SLCO4C1, CHD1
Column: 439_2011_Article_972.nxml--Gene
Caption: QTL on chromosome 5q with a nominal p value ≤0.01 were defined between 10**4**  Gene-based association study of 18 genes located with QTL on 5q21-22 in HKSCPCSK1CASTERAP1ERAP2LNPEPLIX1RIOK2RGMBCHD1FAM174AST8SIA4SLCO4C1SLCO6A1PAMGIN1HISPPD1C5orf30NUDT12

Paper: PMC3178777
